Paper: PMC11404175
Source: Rummagene, which extracts columns of genes from supplementary tables. Genes are given as human symbols even where the study used another organism, and not in the table's order.

Column: mmc1.pdf-0-Protein; mmc3.csv--Protein; mmc4.csv--Protein
Genes (8): SCN4A, SCN5A, SCN1A, SCN8A, SCN10A, SCN3A, SCN9A, SCN2A

Column: mmc1.pdf-0-OMIM
Genes (14): SCN5A, SCN9A, SCN11A, SCN10A, SCN4A, SCN2A, MUC1, PEPD, ARSD, SCN1A, PAM, SCN8A, RUNX2, SCN3A

Column: mmc2.csv--Unnamed_4
Genes (3): ARSD, SCN2A, ID1
